Gene lists read by software from the paper's tables and supplementary files (Rummagene). Names were converted to human gene symbols, whatever the organism studied; row order is not kept.

Genes (13): LUM, TGFBI, FN1, COL3A1, POSTN, COL1A1, COL1A2, SPARC, TAGLN, COL5A2, ACTA2, DCN, COL5A1
Column: 10753_2026_2586_MOESM1_ESM.xlsx-Table_S2-Table_S2_Genes_included_in_the_IPF_fibrosis-associated_spatial_signature

Paper: PMC13759710
